Paper: PMC11328384
Gene lists read by software from the paper's tables and supplementary files (Rummagene). Names were converted to human gene symbols, whatever the organism studied; row order is not kept.

Column: 40168_2024_1873_MOESM2_ESM.xlsx-Supplementary_dataset_1-Host_genes
Genes (7): CBS, SELENBP1, PAPSS2, TST, MPST, CTH, SQOR
